Paper: PMC10590320
Gene lists read by software from the paper's tables and supplementary files (Rummagene). Names were converted to human gene symbols, whatever the organism studied; row order is not kept.

Column: 432_2023_Article_5179.nxml--Actionable_alteration
Caption: The clinicopathologic characteristics of the study cohort are summarized in Table 1. In total, 9**2**  List of patients with therapeutic change after MTB discussionIDH1BRCA2ALKPDGFRA, KITARID1AERBB2PIK3CACDK6PDGFRA
Genes (8): ALK, PDGFRA, BRCA2, ERBB2, IDH1, ARID1A, PIK3CA, CDK6
